Paper: PMC8685527
Gene lists read by software from the paper's tables and supplementary files (Rummagene). Names were converted to human gene symbols, whatever the organism studied; row order is not kept.

Column: Table3.XLSX-Sheet1-Unnamed_3
Caption: Click here for additional data file
Genes (61): NPTN NR2C1 HACE1 GIGYF2 HPS3 MED30 DOT1L DPP8 USP34 SENP7 AKAP7 LRRCC1 KBTBD12 BLTP3A MSRB3 ESYT2 SORBS1 SPATA7 MRPS25 PGM5 RALGAPA1 KAT2B SLC9A2 TTN SMC6 LMO7 ASAP2 GAPVD1 PTPRM PLPP1 SHPRH MIA2 RBM6 SRFBP1 BEST3 MID2 FOXP1 ITGB3BP FBXO31 CCSER2 TMEM131L RAF1 XYLT1 RAB28 USP13 STAU2 MBNL1 GMPS UBE2R2 CLCN1 RASA1 JCHAIN BOLL FMNL2 MAP4K5 ILDR2 GFM2 DNAJC13 COL15A1 ERI3 ACAP2
